Paper: PMC10937461
Gene lists read by software from the paper's tables and supplementary files (Rummagene). Names were converted to human gene symbols, whatever the organism studied; row order is not kept.

Column: fmed-11-1332992.nxml-Table_1-Gene
Genes (8): AGPS, COL1A2, CRB1, DNA2, GDF3, MAF, RDH11, RRM2B
